Paper: PMC11830142
Gene lists read by software from the paper's tables and supplementary files (Rummagene). Names were converted to human gene symbols, whatever the organism studied; row order is not kept.

Column: bi-15-30032-s001.pdf-0-Gene
Genes (5): CDK3, TP53, KAT2B, GAPDH, E2F3
